Paper: PMC8321697 (part 1 of 3)
Gene lists read by software from the paper's tables and supplementary files (Rummagene). Names were converted to human gene symbols, whatever the organism studied; row order is not kept.

Column: mmc4.xlsx-1_-_IFNα-β-γ_-_shared-Symbol
Caption: all three interferons (320 genes) was enriched for interferon response genes (Figure 1B and **Table S3**)  Table S3. Extended GSEA analysis results used in the publication, related to Figures 1–3Full GSEA analyses for data sets presented in Figures 1–3 as well as ruxolitinib treatment data
Genes (139): ACVRL1 ANXA10 APOBEC3F APOBEC3G APOL6 B2M BATF2 BATF3 BST2 BTC C1R C1S C2 C3AR1 CAMK1D CASP1 CCL5 CD274 CD38 CD47 CFH CIITA CMPK2 CPEB3 CTSO CTSS CXCL10 CXCL11 CXCL9 DCC DDX60 DHX58 EIF2AK2 EPSTI1 ERAP2 FLT3LG FYB1 GBP2 GBP4 GBP6 GMPR HELZ2 HERC6 HLA-B HLA-C HLA-DOB HLA-DRA HLA-E HLA-G IDO1 IFI27 IFI30 IFI35 IFI44 IFI44L IFIH1 IFIT1 IFIT2 IFIT3 IFITM1 IFITM3 IKZF2 IL12RB1 IL15RA IL18BP IL18R1 IL33 IRF1 IRF2 IRF7 IRF9 ISG15 ISG20 JAK2 KLK10 LAMP3 LAP3 MDK MUC1 MX1 MX2 NLRC5 NMI NUB1 OAS1 OAS2 OAS3 OASL OGFR PARP12 PARP14 PARP9 PCLO PDCD1LG2 PGR PIGR PLSCR1 PML PRLR PSMB10 PSMB8 PSMB9 PSME2 RIGI RNF213 RSAD2 RTP4 SAMD9 SAMD9L SAMHD1 SCN9A SECTM1 SERPING1 SIDT1 SLC25A28 SOCS1 SP110 STAT1 STAT2 TAP1 TAP2 TDRD7 TENT5C TLR2 TLR3 TMEM140 TMPRSS3 TNFSF10 TRAFD1 TRIM14 TRIM21 UBA7 UBE2L6 USP18 WARS1 XAF1 ZBP1 ZFPM2 ZNFX1

Column: mmc4.xlsx-1_-_IFNβ-Symbol
Genes (79): ACP2 ACP5 ADM B4GALT5 BAG1 BANK1 BCL2L11 BTG1 BTG3 CALD1 CAPN3 CASP8 CBR1 CCNA1 CCND3 CCR1 CEBPD CFLAR CKB DENND5A DNAJA1 DNAJC1 DPP4 DRC1 ENDOD1 ETS2 FBXO7 FUT4 FZD5 GADD45B GCH1 GCNT2 GPD2 HK2 HLA-A IGFBP4 IGSF1 IL18RAP IL23A IL6 IRF4 IRF6 KAT2B KLKB1 KYNU L3MBTL4 LIFR LIPA MAP3K8 MCL1 MICB MMP13 MOCOS MSX1 NOCT NOD1 PLPPR4 PODXL PROK2 PSMA2 PSME1 PTGIR PTGS2 PTK2B RCAN1 RIPK1 SAT1 SGK1 SIAH2 SOCS2 SRGN SYNJ1 TFAP2C TGIF2 TGM2 THBS1 TRIM26 TSKU USP15

Column: mmc4.xlsx-1_-_IFNγ-Symbol
Genes (69): ACKR3 ARG1 BCL2A1 BDKRB2 BPGM CCL7 CDH11 COL5A1 COL6A3 DES ECM2 EGR1 EGR2 EGR3 ELN ENG F2RL2 FLT4 GPR132 GPR18 GPR183 GYPC HAS2 HIPK2 HLA-DMA HLA-DMB HLA-DOA HLA-DQA1 ICAM1 ICAM4 IGSF6 IKZF4 IL32 IL7R INHBA IRF8 ITGA2 ITGA6 ITK JUNB KCNJ2 KCNMB2 KDM6B LAMA2 LARGE1 LTBP2 MT2A MYL4 NCOR2 NOS2 P2RX7 PCSK1N PDLIM7 PLEC PRAF2 PRDM1 RBCK1 RELN SKI SLIT2 SOD2 SOX9 SSPN TACR1 TGFB1 TNFRSF18 TNFRSF1B TRIB2 VEGFC

Column: mmc4.xlsx-2_-_IFNβ_-_unique-Symbol
Genes (266): ACSL5 ACSS1 ACVRL1 ANGPTL4 ANXA10 APOBEC3F APOBEC3G ATF3 B4GALT5 BAG1 BARD1 BATF2 BATF3 BCL2L11 BST2 BTC BTG1 BTG3 C2 C3 C3AR1 CAMK1D CASP1 CASP10 CASP4 CASP7 CBR1 CBR3 CCL5 CCNA1 CCND3 CCR1 CD209 CD274 CD34 CD37 CD38 CD40 CD47 CDSN CFB CFLAR CIITA CKB CMPK2 CMTR1 CNP COL11A1 COL17A1 COL1A1 CPEB3 CPT1A CSF1 CTHRC1 CTSO CTSS CX3CL1 CXCL10 CXCL11 CXCL9 DDX60 DENND5A DGKG DHX58 DNAJA1 DNAJC1 DOCK10 DRC1 EGF EIF2AK2 ELF1 ENDOD1 ENPP1 EPSTI1 ERAP2 EREG ETS2 FAP FBLN5 FLT3LG FOXC2 FUT4 FYB1 FZD5 GALNT3 GBP4 GBP6 GCH1 GMPR GNB4 GPD2 HELZ2 HERC6 HEY2 HK2 HLA-A HLA-B HLA-DOB HLA-DRA HLA-DRB1 HLA-F HLA-G ICAM2 IDO1 IFI30 IFI35 IFI44 IFIH1 IFIT1 IFIT2 IFIT3 IFITM1 IFITM2 IFITM3 IGFBP4 IGSF1 IKZF1 IKZF2 IL10RA IL12A IL12RB1 IL15 IL15RA IL16 IL18BP IL18R1 IL18RAP IL23A IL33 IL4I1 IL6 IL7 IRF1 IRF2 IRF4 IRF6 IRF7 IRF9 ISG15 ISG20 JAK2 KAT2B KLF4 KLK10 KLKB1 L3MBTL4 LAMA1 LAMP3 LAP3 LGALS3BP LIPA LMO2 LPAR6 LY6E LYSMD2 MAP3K8 MAPK8IP2 MCL1 MDK MICB MMP13 MOCOS MSX1 MUC1 MX1 MX2 MYD88 NECTIN2 NLGN2 NLRC5 NLRP3 NMI NOD1 NOD2 NUB1 NUPR1 OAS1 OAS2 OASL OGFR OLFML3 OPTN PARP12 PARP9 PCLO PDCD1 PDCD1LG2 PDE4B PGR PLCL1 PLPPR4 PMAIP1 PML PNPT1 PROCR PROK2 PSMA2 PSMB8 PSMB9 PSME1 PSME2 PTGER3 PTGIR PTGS2 RABGAP1L RET RHBDF2 RIGI RIPK1 RNF19B RNF213 RSAD2 RTN1 RTP4 SAMD9 SAMD9L SCARF1 SCG3 SECTM1 SELL SGK1 SIAH2 SIDT1 SLC25A28 SLC6A9 SLPI SOCS1 SOCS2 SP110 SRGN STAT1 STAT2 STAT4 SYNJ1 TAP1 TAP2 TAPBP TDRD7 TENT5A TENT5C TFAP2C TGM1 THBS1 TLR1 TLR2 TLR3 TMEM140 TMPRSS3 TNFSF10 TRAFD1 TRIM21 TRIM25 TRIM26 TRIM5 TTC39B UBA7 UBE2L6 UNC5C USP15 USP18 VAMP5 WARS1 XAF1 ZBP1 ZBTB16 ZFPM2

Column: mmc4.xlsx-2_-_IFNβ-AKI-Symbol
Genes (28): ACP2 ACSM1 ADM BANK1 CASP8 CFI CR2 CXCL16 CYP2J2 DCC DPP4 FGA GATA3 GRM8 IFI27 ITIH4 KYNU LGMN MOV10 NCOA7 NOCT PCK1 PLSCR1 PSMB10 SAMHD1 SLC2A5 TLE4 TRIM14

Column: mmc4.xlsx-2_-_IFNβ-severe_COVID-19-Symbol
Genes (20): ADAR APOL6 B2M C1R C1S CD74 CEBPD CFH GADD45B GBP2 HLA-C HLA-E IFI44L NCOA7 OAS3 PARP14 SAT1 SERPING1 TGM2 ZNFX1

Column: mmc4.xlsx-3_-_Kidney_-_unique-Symbol
Genes (127): ACVRL1 ADM AMPH B4GALT5 BANK1 BARD1 BATF3 BCL2L11 BTG1 BTG3 BUB1 C2 CACNA1A CALD1 CAMK1D CASP8 CCL5 CCR1 CD37 CD38 CD40 CD47 CEBPD CKB COL11A1 COL1A1 CR2 CTHRC1 CXCL14 DCC DENND5A DLL1 DNAJC1 DOCK10 DPP4 DRC1 EGF ELF1 ELOVL3 ENDOD1 ENPP1 EPB41L3 EREG FBLN5 FOXC2 FUT4 FZD5 GADD45B GALNT3 GATA3 GBP6 GCNT2 GPD2 GRM8 HK2 HLA-DRA HLA-DRB1 ID1 IGFBP4 IGSF1 IKZF1 IKZF2 IL10RA IL12RB1 IL18BP IL18R1 IL18RAP IL33 IRF4 IRF6 KLF4 KLK10 KYNU LIPA LPAR6 MAP3K8 MCL1 MICB MSX1 NLRP3 NOCT NOD1 PCK1 PCLO PDCD1 PDE4B PIGR PLPPR4 PODXL PRLR PROCR PROK2 PSMA2 PTGER3 PTGFR PTGIR PTGS2 RAD9A RCAN1 RHBDF2 RIPK1 RND3 SCARF1 SCG3 SCN9A SGK1 SIAH2 SLC12A3 SLC2A5 SLPI SOCS2 SPARCL1 SRGN STAT4 TCF7L2 TCN2 TFAP2C TGM1 TGM2 THBS1 TLE4 TLR1 TRAFD1 TSKU TTC39B USP15 ZBTB16

Column: mmc4.xlsx-3_-_Kidney-Lung-Symbol
Genes (161): ADAR ANXA10 APOBEC3F APOBEC3G APOL6 ATF3 B2M BAG1 BATF2 BST2 BTC C1R C1S C3 C3AR1 CAPN3 CASP1 CASP10 CASP4 CASP7 CCNA1 CCND3 CD274 CFB CFH CFI CFLAR CMPK2 CMTR1 CNP CSF1 CTSO CTSS CX3CL1 CXCL10 CXCL11 CXCL16 CXCL9 DGKG DHX58 DNAJA1 EIF2AK2 ERAP2 ETS2 FBXO6 FLT3LG FYB1 GBP2 GBP4 GCH1 GMPR GNB4 HERC6 HLA-A HLA-B HLA-C HLA-E HLA-F HLA-G IDO1 IFI27 IFI30 IFI35 IFI44L IFIT1 IFIT2 IFIT3 IFITM1 IFITM2 IFITM3 IL12A IL15 IL15RA IL16 IL23A IL6 IL7 IRF1 IRF2 IRF7 ISG15 ISG20 JAK2 KLKB1 L3MBTL4 LAMP3 LAP3 LGALS3BP LGMN LY6E LYSMD2 MAPK8IP2 MDK MMP13 MOV10 MUC1 MYD88 NCOA7 NKX3-1 NLRC5 NMI NOD2 NUB1 NUPR1 OAS1 OAS3 OASL OGFR PARP12 PARP9 PDCD1LG2 PGR PLSCR1 PMAIP1 PML PNPT1 PSMB10 PSMB8 PSMB9 PSME1 PSME2 PTK2B RABGAP1L RET RIGI RNF19B RNF213 RSAD2 RTP4 SAMHD1 SAT1 SECTM1 SELL SERPING1 SLC25A28 SOCS1 SP110 STARD4 STAT1 TAP1 TAP2 TDRD7 TENT5A TGIF2 TLR2 TLR3 TMEM140 TNFSF10 TRIM14 TRIM21 TRIM25 TRIM26 TRIM5 UBA7 UBE2L6 USP18 WARS1 XAF1 ZBP1 ZFPM2 ZNFX1

Column: mmc4.xlsx-3_-_Kidney-Liver-Symbol
Genes (88): ADAR APOBEC3F APOBEC3G APOL6 B2M BATF2 BST2 BTC C1R C1S CASP1 CD274 CFB CMPK2 CNP CTSS CXCL10 DHX58 ERAP2 GMPR HERC6 HLA-B HLA-C HLA-E HLA-F IDO1 IFI27 IFI35 IFI44L IFIT1 IFIT2 IFIT3 IFITM1 IFITM2 IFITM3 IL15 IL15RA IRF7 ISG15 ISG20 LAMP3 LAP3 LGALS3BP LY6E MAPK8IP2 MOV10 MT2A MYD88 NLRC5 NMI NT5E OAS1 OAS3 OASL OGFR PARP12 PARP9 PLSCR1 PML PNPT1 PSMB10 PSMB8 PSMB9 PSME2 RBCK1 RET RIGI RNF213 RTP4 SAMHD1 SECTM1 SP110 STAT1 TAP1 TAP2 TDRD7 TLR3 TMEM140 TNFSF10 TRIM14 TRIM21 UBA7 UBE2L6 USP18 WARS1 XAF1 ZBP1 ZNFX1

Column: mmc4.xlsx-ISG_down_by_ruxolitinib-Symbol
Genes (285): ACP2 ACSM1 ACVRL1 ADAR ADM AKAP7 ANGPTL4 ANXA10 APOBEC3F APOBEC3G APOL6 ATF3 ATF5 B2M B4GALT5 BAG1 BARD1 BATF2 BATF3 BST2 BTC BTG1 BTG3 BUB1 C1R C1S C2 C3AR1 CALD1 CAPN3 CASP1 CASP10 CASP4 CASP7 CCL5 CCNA1 CCND3 CCR1 CD274 CD34 CD38 CD40 CD47 CD74 CDSN CEBPD CFB CFH CIITA CMPK2 CMTR1 CNP COL11A1 COL17A1 COL1A1 CR2 CRYBG1 CSF1 CTHRC1 CTSO CTSS CX3CL1 CXCL10 CXCL11 CXCL14 CXCL16 CXCL9 CYP2J2 DCC DDX60 DENND5A DHX58 DNAJA1 DOCK10 EGF EIF2AK2 ELF1 ELOVL3 EPB41L3 EPSTI1 ERAP2 EREG ETS2 FAP FBLN5 FBXO6 FLT3LG FOXC2 FUT4 FYB1 FZD5 GADD45B GALNT3 GATA3 GBP4 GBP6 GCH1 GCNT2 GMPR GNB4 GRM8 HELZ2 HERC6 HK2 HLA-B HLA-C HLA-DOB HLA-E HLA-F HLA-G ICAM2 IDO1 IFI27 IFI30 IFI35 IFI44 IFI44L IFIH1 IFIT1 IFIT2 IFIT3 IFITM1 IFITM2 IFITM3 IGFBP4 IKZF1 IKZF2 IL10RA IL12A IL12RB1 IL15 IL15RA IL16 IL18BP IL18R1 IL18RAP IL23A IL33 IL6 IL7 IQGAP2 IRF1 IRF2 IRF4 IRF6 IRF7 IRF9 ISG15 ISG20 ITIH4 JAK2 KLF4 KLK10 KYNU LAMA1 LAMP3 LAP3 LGALS3BP LGMN LIFR LY6E LYSMD2 MAK MCL1 MDK MICB MMP13 MOV10 MSX1 MUC1 MX1 MX2 MYD88 NCOA7 NECTIN2 NKX3-1 NLGN2 NLRC5 NLRP3 NMI NOCT NOD1 NOD2 NUB1 NUPR1 OAS1 OAS2 OAS3 OASL OGFR OLFML3 PARP12 PARP14 PARP9 PCLO PDCD1 PDCD1LG2 PDE4B PIGR PLPPR4 PLSCR1 PMAIP1 PML PNPT1 PODXL PRLR PROCR PROK2 PSMA2 PSMB10 PSMB8 PSMB9 PSME2 PTGER3 PTGFR PTGIR PTGS2 RAD9A RCAN1 RET RHBDF2 RIGI RNF19B RNF213 RSAD2 RTN1 RTP4 SAMD9 SAMD9L SAMHD1 SCG3 SCN9A SECTM1 SELL SEPTIN4 SERPING1 SGK1 SIAH2 SIDT1 SLC12A3 SLC25A28 SLC2A5 SOCS1 SP110 SRGN STARD4 STAT1 STAT2 STAT4 TAP1 TAP2 TAPBP TDRD7 TENT5A TENT5C TFAP2C TGIF2 TGM2 THBS1 TLE4 TLR1 TLR2 TLR3 TMEM140 TMPRSS3 TNFSF10 TRAFD1 TRIM14 TRIM21 TRIM25 TRIM26 TRIM5 TSKU TTC39B UBA7 UBE2L6 UNC5C USP15 USP18 VAMP5 WARS1 XAF1 ZBP1 ZFPM2 ZNFX1

Column: mmc4.xlsx-ISG_not_down_by_ruxolitinib-Symbol
Genes (30): ACP5 ACSS1 BANK1 C3 CASP8 CBR1 CFI CPT1A DECR1 DGKG DPP4 DRC1 ENDOD1 ENPP1 FGA GBP2 GPD2 HLA-A HLA-DRB1 KAT2B KLKB1 L3MBTL4 LIPA LPAR6 MAP3K8 PSME1 RABGAP1L RIPK1 SOCS2 SYNJ1

Column: mmc3.xlsx-cytokine-regulated_genes-Table_S2_related_to_Figures_1-4_genes_significantly_deregulated_by_cytokine_treatments_mean_count_5_p-adjusted_for_variance_0_05_log2_fold_change_1_OR_-1
Caption: IFNα, 1169 by IFNβ, 1280 by IFNγ, and 2190 by IL-1β (Tables S1 and **S2**)  Table S2. Genes significantly deregulated by cytokine treatments, related to Figures 1–4List of significantly upregulated and downregulated genes in HPPT cells treated with IFNα, IFNβ, IFNγ, IL-1β, ruxolitinib + IFNβ
Genes (662): AAK1 ABCC6 ABO ACE2 ACKR4 ACSL5 ACSM1 ACSM5 ACVRL1 ACY3 ADAMTS8 ADAMTSL3 ADAR ADCY4 ADGRB3 ADGRG2 AGBL2 AGMO ALB ALDH1L2 ALK ANGPT1 ANGPTL1 ANGPTL6 ANKFY1 ANKIB1 ANKRD30BL ANKRD45 ANO5 ANXA10 APBA1 APOBEC3D APOBEC3F APOBEC3G APOL1 APOL2 APOL3 APOL4 APOL6 ARHGAP26 ARID1A ARL14 ARL14EPL ARL9 ASGR1 ATF7 ATN1 ATXN7L1 AUTS2 AZI2 B2M B3GNT6 B3GNT7 BAHCC1 BATF2 BATF3 BCL2L14 BCL9L BEST3 BGN BICRA BLNK BLTP3A BMP8B BMPR2 BRCA2 BRD4 BRIP1 BST2 BTC BTN3A1 BTN3A3 C15orf61 C17orf67 C1R C1S C1orf21 C2 C2orf66 C3AR1 C4orf33 C6orf62 CA8 CABCOCO1 CACNA1A CACNA1I CACNG8 CADPS2 CALHM5 CALHM6 CAMK1D CARD16 CASP1 CASS4 CASZ1 CCL5 CCN4 CCNK CCSER1 CD274 CD34 CD38 CD47 CD68 CD7 CDSN CEACAM1 CEP295NL CETP CFB CFH CH25H CHL1 CHODL CHRNA1 CIITA CIMAP1B CLDN23 CLEC2B CLEC7A CLIP3 CLTRN CMPK2 CMTR1 CMYA5 CNP COL11A1 COL17A1 COL1A1 COXFA4L3 CPEB3 CPNE4 CPXM2 CPZ CR1L CR2 CREBBP CSGALNACT1 CSPG5 CTHRC1 CTSO CTSS CXCL10 CXCL11 CXCL14 CXCL16 CXCL9 CYP2B6 CYP2J2 CYP4B1 CYTIP DACT2 DAPP1 DCC DCHS2 DCP1A DDO DDX60 DDX60L DGKB DHX58 DIRAS3 DNER DPEP1 DSC1 DSP DTX3L ECEL1 EGF EIF2AK2 ELF1 ELK4 EN2 ENPP1 EPB41L3 EPSTI1 ERAP1 ERAP2 EREG ERICH3 ESR1 ETV7 EXOC3L4 F5 FAM120C FAM124A FAM90A1 FAP FBLN5 FBXO6 FCGBP FER1L6 FGF1 FKBP1B FLRT2 FLT3LG FMN1 FMR1 FNDC1 FOLH1 FOXC2 FOXI3 FRMPD4 FST FXYD6 FYB1 GAL3ST4 GALNT3 GARIN1A GATA3 GATAD2B GBA3 GBP1 GBP2 GBP3 GBP4 GBP5 GBP6 GBP7 GDF6 GFRA2 GIMAP2 GLI2 GLI3 GMPR GNB4 GPM6A GPR37 GRIK4 GRM8 GTPBP1 H2AC25 H2BC26 HAPLN3 HDX HEG1 HELZ2 HERC5 HERC6 HES4 HEXD HFE HHIP HIC1 HLA-B HLA-C HLA-DOB HLA-DRA HLA-DRB5 HLA-E HLA-F HLA-G HPCA HPSE HS3ST3A1 HSH2D HTR6 ID1 ID3 ID4 IDO1 IFI16 IFI27 IFI30 IFI35 IFI44 IFI44L IFI6 IFIH1 IFIT1 IFIT1B IFIT2 IFIT3 IFIT5 IFITM1 IFITM2 IFITM3 IGFBP1 IGFBP5 IGLON5 IKZF2 IL11 IL12RB1 IL15RA IL16 IL18BP IL18R1 IL1RAPL1 IL1RN IL22RA1 IL33 IL4I1 IL7 INKA1 INO80D INPP1 IQGAP2 IRAK3 IRF1 IRF2 IRF7 IRF9 ISG15 ISG20 ITGA1 ITGA10 ITIH4 JAK2 KCNC3 KCNT2 KIAA1755 KL KLHDC7B KLK10 KMO KMT2A KMT2D LAG3 LAMA1 LAMP3 LAP3 LCOR LGALS3BP LGALS9 LGMN LGR6 LMO2 LONRF2 LRCH2 LRP2 LRRC3 LRRC4C LY6E LY75 LYPD5 LYSMD2 MAN1C1 MAP2 MAP2K6 MAPK8IP2 MBD6 MCUB MDK MEF2C METRNL METTL24 MIA2 MILR1 MKX MLKL MMP9 MOV10 MR1 MT1M MUC1 MUC13 MUC15 MUC16 MX1 MX2 MXRA5 MYCBP2 MYD88 N4BP1 NCKAP5 NCOA7 NEBL NEURL3 NF1 NFASC NFAT5 NFE2L3 NFIC NFIX NKAIN3 NKAPL NKD1 NKD2 NKX3-1 NLGN2 NLRC5 NMI NPAP1 NPIPB3 NPIPB5 NPNT NPR3 NR5A1 NT5C3A NTNG2 NUB1 NUPR1 NWD1 OAS1 OAS2 OAS3 OASL OGFR OLFML3 OPTN OR52N4 OR6T1 PABIR3 PARP10 PARP12 PARP14 PARP9 PATL1 PATL2 PAX2 PCDH17 PCDH18 PCDH19 PCDH7 PCDHB9 PCGF5 PCK1 PCLO PCSK1 PDCD1 PDCD1LG2 PDE10A PDE3A PDE4B PDGFRL PDK4 PDZD2 PEX5L PGAP1 PGR PHACTR4 PHF11 PHOX2A PI4K2B PIGR PIK3AP1 PLA1A PLAAT2 PLAAT4 PLCL1 PLEKHA4 PLEKHG7 PLP1 PLSCR1 PLSCR4 PLXNC1 PML PNOC PNPT1 POF1B POLR2A POLR2M POPDC1 PPM1K PRKD2 PRLR PROCR PROSER1 PROX1 PRR12 PRR36 PRRC2C PSMB10 PSMB8 PSMB9 PSME2 PSORS1C2 PTCH2 PTGER3 PTGFR PTN PTPN23 PTPRN2 PXT1 PYCARD QSER1 RAB27B RAB42 RABGAP1L RAPH1 RASGEF1B RASGRP3 RBM11 RBM43 RBMS2 RBMXL2 RCSD1 RERE RET RFX7 RGS22 RICTOR RIGI RIPK3 RIPOR1 RIPOR2 RND3 RNF213 ROBO4 RORB RSAD2 RSPO3 RTKN2 RTP4 RUFY4 RUNX2 S1PR2 S1PR3 SAMD9 SAMD9L SAMHD1 SCARB2 SCG3 SCIN SCLT1 SCN5A SCN9A SDS SECISBP2L SECTM1 SELL SEMA3D SEPTIN4 SERPINB1 SERPIND1 SERPING1 SERTM2 SETD1B SHFL SIDT1 SIRPB2 SIX1 SLC12A3 SLC15A3 SLC1A3 SLC25A28 SLC28A1 SLC2A12 SLC44A1 SLC6A9 SLC7A8 SLC8A1 SLC8A2 SLFN12 SLFN12L SLFN5 SLITRK2 SMG1 SMG7 SMOC1 SMTNL1 SOCS1 SOX5 SP100 SP110 SP2 SPDYA SPEN SPMIP4 SPSB4 SPTBN5 SRCAP SRGAP1 SSC5D SSTR2 STARD4 STARD5 STAT1 STAT2 STAT4 STOX1 STX17 SV2B SYN1 SYNPO2 SYT15 TAGAP TAP1 TAP2 TCF21 TCF4 TCF7L2 TDRD7 TENT5A TENT5C TFAP2A TFPI2 THEMIS2 TLDC2 TLE4 TLR1 TLR2 TLR3 TMEM106A TMEM123 TMEM140 TMEM229B TMEM268 TMEM62 TMPRSS3 TMTC1 TNFRSF17 TNFSF10 TNFSF13B TNFSF18 TPRG1 TRADD TRAFD1 TRANK1 TREX1 TRIL TRIM14 TRIM21 TRIM22 TRIM25 TRIM31 TRIM34 TRIM38 TRIM5 TRIM58 TRIM69 TRPM6 TTC39B TTLL6 TXLNB TYMP UBA7 UBD UBE2L6 UBQLNL UGT1A5 UNC5C UNC93B1 UPP1 USF3 USP18 VGLL3 VNN2 VSIG10L WARS1 XAF1 XRN1 XYLT1 ZBP1 ZBTB16 ZBTB20 ZC3HAV1 ZCCHC2 ZFHX2 ZFHX3 ZFHX4 ZFP36L1 ZFPM2 ZFYVE26 ZMYND15 ZNF107 ZNF296 ZNF385A ZNF467 ZNF536 ZNF618 ZNFX1

Column: mmc3.xlsx-cytokine-regulated_genes-Unnamed_2
Genes (158): ABLIM2 ADAMTS16 ADCY5 ADGRF1 ADISSP ALDH1A3 ARHGDIB ARRB1 ASPNAT ATP5MC1 ATPSCKMT B3GNT4 BAIAP3 BANF1 BARX2 BCAS4 BRINP2 BRME1 CA4 CAPN14 CDH5 CEBPA CERK CIMIP2B CLDN11 CMTM4 COL6A5 CORO1A CRYGS CRYM CSF2 CTNNA2 CYP2E1 CYP3A4 DGAT2 DHRS11 DKK1 EEF1B2 EFR3B ERFE ETV4 F12 FAM131C FAM167B FAM171A2 FAM241B FAM78A FAM86B1 FBXO15 GLYATL1 GNB1L GOLT1A GRID1 GSTA1 GUCA1B H1-1 H1-5 H2AC13 H3C11 H3C13 H3C4 H3C8 H4C1 H4C13 H4C2 H4C3 H4C4 H4C5 H4C6 H4C8 HEY1 HID1 HLA-DMB ICAM5 IL11RA IL1A IL1B INHBB KCNJ1 KLHL30 KNDC1 KRT15 LAGE3 LAMB4 LDHD LRRC20 MAGIX MC4R MRAP2 MRPL12 MT1B MTURN MYCL MYL3 NAP1L2 NOXA1 NPAS1 NPBWR1 NT5DC2 NUDT3 ODC1 PADI3 PAIP2B PAK6 PCOLCE2 PDE1B PHACTR3 PLEKHD1 PMVK PRODH PTAFR PTP4A3 RAP1GAP RASIP1 RASL10B RDH5 REEP2 RFLNB RGS11 RGS9 RHOV RNF125 RTL1 S100A14 SAT2 SCG2 SCNN1D SERPINB2 SH2D6 SHC2 SLC10A2 SLC16A14 SLC25A10 SLC44A5 SLC46A3 SLC49A3 SLC9A2 SMO SOD3 SPATA12 SPMAP1 SPTBN4 TFRC TMEM134 TMEM35A TMEM38A TMPRSS4 TNFRSF10D TNFRSF9 TNNI1 TNNT1 TRPM8 TUBAL3 TYRO3 UPP1 VASH1 WBP1 WFDC2

Column: mmc3.xlsx-cytokine-regulated_genes-Unnamed_4
Genes (1040): A1CF ABCC6 ABCD1 ACE2 ACKR4 ACP2 ACP5 ACSL5 ACSM1 ACSM5 ACSS1 ACVR1C ACVRL1 ACY3 ADAMTS9 ADAMTSL3 ADAR ADCY4 ADGRB3 ADGRF3 ADM ADPRS ADRB2 AGBL2 AGMO AGTR1 AIDA AIM2 AKAP3 AKAP7 ALB ALDH1L2 ALK ALPK1 AMPH ANGPT1 ANGPTL1 ANGPTL4 ANGPTL6 ANKFY1 ANKIB1 ANKRD35 ANKRD45 ANO5 ANXA10 ANXA2R APBA1 APOBEC3B APOBEC3D APOBEC3F APOBEC3G APOL1 APOL2 APOL3 APOL4 APOL6 ARAP2 ARHGAP11B ARHGAP20 ARHGAP26 ARID5A ARL14 ARL14EPL ARL5B ARL9 ARMCX1 ARRDC3 ASAH2 ASAH2B ASPA ASPHD2 ATF3 ATF5 ATP10A ATP8A1 ATXN7 ATXN7L1 AVPI1 AZI2 AZIN2 B2M B3GALNT1 B3GALT4 B3GNT2 B3GNT7 B3GNT8 B4GALT5 BAG1 BAHCC1 BAMBI BANK1 BARD1 BATF2 BATF3 BAZ1A BCL2L11 BCL2L13 BCL2L14 BCO1 BEST3 BKGD BLNK BLOC1S3 BLTP3A BLZF1 BMP4 BOLL BRCA2 BRIP1 BST2 BTC BTG1 BTG3 BTN2A1 BTN3A1 BTN3A2 BTN3A3 BUB1 C17orf67 C19orf38 C1QL2 C1R C1S C1orf21 C2 C21orf91 C2orf66 C3 C3AR1 C4orf33 C6orf118 C6orf62 CACNA1A CACNA1I CACNG8 CADPS2 CALCOCO2 CALD1 CALHM5 CALHM6 CAMK1D CAMK2D CAPN3 CAPN6 CARD16 CARD6 CARD8 CASP1 CASP10 CASP4 CASP7 CASP8 CASS4 CASZ1 CATSPERG CAVIN2 CBR1 CBR3 CCDC117 CCDC184 CCDC200 CCDC69 CCL28 CCL5 CCN4 CCNA1 CCND3 CCNYL1 CCR1 CCSER1 CD164 CD209 CD274 CD34 CD37 CD38 CD40 CD47 CD5L CD68 CD74 CDK18 CDKN2D CDSN CEACAM1 CEBPD CEP295NL CEP57L1 CERS6 CETP CFB CFH CFI CFLAR CH25H CHAF1B CHD8 CHL1 CHN1 CHN2 CHODL CHRNA1 CHRNB2 CHSY3 CIART CIITA CIMAP1B CKB CLDN23 CLEC2B CLEC7A CLIP3 CLTRN CMPK2 CMTR1 CMYA5 CNP COL11A1 COL17A1 COL1A1 COXFA4L3 CPEB3 CPNE4 CPT1A CPVL CPZ CR1L CR2 CREBRF CSF1 CSRNP1 CTHRC1 CTNNBL1 CTSO CTSS CUL4B CWF19L1 CX3CL1 CXCL10 CXCL11 CXCL14 CXCL16 CXCL9 CXorf38 CYP2B6 CYP2J2 CYP4B1 CYTH1 CYTIP DAB2IP DAPP1 DBF4B DCBLD1 DCC DCP1A DDO DDX52 DDX60 DDX60L DECR1 DENND5A DGKB DGKG DHX58 DIO2 DLGAP1 DLL1 DNAJA1 DNAJC1 DNAJC6 DNER DNPEP DOCK10 DPEP1 DPP4 DRC1 DSP DTX3L DYNLT1 EBF3 EDNRB EGF EHD4 EIF2AK2 ELAVL2 ELF1 ELOVL3 ELOVL7 ENDOD1 ENDOU ENPP1 ENTPD6 ENTREP1 EPB41L3 EPHA6 EPHA7 EPSTI1 ERAP1 ERAP2 EREG ERICH3 ETS2 ETV7 EXOC3L1 EXOC3L4 FABP3 FAM111A FAM124A FAM135A FAM13A FAM217A FAM53A FAM90A1 FAP FBLN5 FBXL7 FBXO6 FBXO7 FCAMR FCGBP FCGR2A FCRLA FER1L6 FGA FGB FGF1 FGF20 FHL3 FKBP11 FKBP1B FLT3LG FMR1 FNDC11 FOLH1 FOXC2 FRMD3 FRMD4B FST FUT4 FXYD3 FXYD6 FYB1 FYTTD1 FZD5 GABRE GADD45B GAL3ST4 GALNT3 GALNT8 GANC GAREM1 GARIN1A GATA3 GBA3 GBP1 GBP2 GBP3 GBP4 GBP5 GBP6 GBP7 GCH1 GCNT2 GCNT4 GFRA2 GIMAP2 GJA4 GLI3 GMPR GNB4 GNG5 GPBP1 GPD2 GPM6A GPR135 GPR15 GPR180 GPR37 GRAMD1B GRM8 GSDMD GTF2B GTPBP1 H2BC26 HAPLN3 HCST HDX HEG1 HELB HELZ2 HEPH HERC5 HERC6 HES4 HES7 HESX1 HEXD HEY2 HFE HHLA2 HIRA HK2 HLA-A HLA-B HLA-C HLA-DOB HLA-DPA1 HLA-DRA HLA-DRB1 HLA-DRB5 HLA-E HLA-F HLA-G HNF4G HPD HPSE HRCT1 HSH2D ICAM2 ID1 ID3 ID4 IDO1 IFI16 IFI27 IFI27L1 IFI30 IFI35 IFI44 IFI44L IFI6 IFIH1 IFIT1 IFIT1B IFIT2 IFIT3 IFIT5 IFITM1 IFITM2 IFITM3 IFNLR1 IGFBP4 IGFLR1 IGLON5 IGSF1 IKBKE IKZF1 IKZF2 IL10RA IL12A IL12RB1 IL15 IL15RA IL16 IL17RE IL18BP IL18R1 IL18RAP IL1RAP IL1RN IL20RA IL22RA1 IL23A IL31RA IL33 IL4I1 IL6 IL7 INKA1 INPP1 INTS12 INTS6L IPCEF1 IQGAP2 IRF1 IRF2 IRF4 IRF6 IRF7 IRF9 IRX3 IRX5 IRX6 ISG15 ISG20 ITIH4 ITPR1 ITPRIP JADE2 JAK2 JAM2 KAT2B KBTBD8 KCNC3 KCNE1 KCNE4 KCNH7 KCNH8 KCNIP4 KCNS1 KCNS3 KCNT2 KCTD19 KIAA0040 KIAA0319 KIAA1755 KIF6 KL KLF14 KLF4 KLHDC7B KLK10 KLKB1 KMO KYNU L3HYPDH L3MBTL4 LAMA1 LAMP3 LAP3 LGALS3BP LGALS8 LGALS9 LGMN LGR6 LHFPL1 LIFR LIN52 LIPA LIPC LIPG LMO2 LMO7 LOC728743 LPAR6 LRATD1 LRCH2 LRIG3 LRP2 LRRC28 LRRC3 LRRC31 LRRC4C LY6E LYPD5 LYSMD2 MAK MAP2 MAP2K6 MAP3K8 MAPK4 MAPK8IP2 MASTL MAX MB21D2 MCL1 MCOLN2 MCUB MDK MED25 MEF2C MFSD12 MIA2 MICB MID1 MID2 MILR1 MKNK1 MKX MLKL MMP13 MOB3C MOCOS MOV10 MR1 MRGPRX2 MST1R MSX1 MT1M MTMR11 MUC1 MUC13 MUC15 MUSTN1 MX1 MX2 MYCBP2 MYD88 MYH14 MYLK4 MYRIP N4BP1 N4BP2L1 NAPA NAT8 NCAM2 NCOA2 NCOA7 NDST3 NDUFA9 NEBL NECTIN2 NEURL3 NFASC NFE2L3 NFIX NIM1K NKAIN1 NKAPL NKD1 NKX3-1 NLGN2 NLRC5 NLRP3 NMI NOCT NOD1 NOD2 NPNT NPR3 NR1D1 NRN1 NT5C3A NTNG2 NTRK2 NUB1 NUDCD1 NUGGC NUP160 NUPR1 NWD1 OAF OAS1 OAS2 OAS3 OASL OGFR OLFML3 OPTN OR52N4 OSR2 OTUD4 OVOL1 PABIR3 PAOX PARP10 PARP12 PARP14 PARP8 PARP9 PATL1 PATL2 PAX2 PAX5 PCDH17 PCDH18 PCDH9 PCDHAC2 PCGF5 PCK1 PCLO PDCD1 PDCD1LG2 PDE10A PDE3A PDE4A PDE4B PDGFRL PDK4 PDLIM1 PDZD2 PEX5L PGAP1 PGCKA1 PGR PHACTR1 PHACTR4 PHAF1 PHF11 PHLPP2 PI4K2B PIGR PIK3AP1 PITX1 PIWIL4 PKD1L1 PLA1A PLA2G4C PLAAT2 PLAAT4 PLCL1 PLEKHA4 PLEKHA7 PLEKHF1 PLEKHG4B PLEKHG7 PLP1 PLPPR4 PLSCR1 PLSCR2 PLSCR4 PLXNC1 PMAIP1 PML PNOC PNPT1 PODXL POF1B POLA2 POPDC1 POU2F3 POU3F2 PPA1 PPM1J PPM1K PPP2R2A PPP2R2B PRKCE PRKCQ PRKD2 PRLR PROCR PROK2 PROX1 PRR15 PRR16 PRRT2 PSMA2 PSMA4 PSMA6 PSMB10 PSMB8 PSMB9 PSME1 PSME2 PSORS1C1 PSORS1C2 PTGER3 PTGFR PTGIR PTGS1 PTGS2 PTH2R PTK2B PTN PTPRA PTPRN2 PXT1 PYCARD RAB19 RAB20 RAB27B RAB39A RAB42 RAB8B RAB9B RABAC1 RABGAP1L RAD9A RASGEF1B RASGRF1 RASGRP3 RASSF5 RBM11 RBM43 RBMS2 RCAN1 RELL1 RET RGS22 RHBDF2 RHEBL1 RICTOR RIGI RILP RIMS1 RIPK1 RIPK3 RIPOR2 RMI1 RND3 RNF114 RNF122 RNF149 RNF19B RNF213 RNF43 RORB RP2 RPS6KC1 RRAGC RRBP1 RSAD2 RSPO3 RTKN2 RTL5 RTN1 RTP4 RUBCN RUFY4 S1PR2 S1PR3 SAA1 SAA2 SACK1B SAMD9 SAMD9L SAMHD1 SAP130 SAT1 SCARB2 SCARF1 SCG3 SCIN SCLT1 SCN3B SCN9A SDS SEC16B SECISBP2L SECTM1 SELL SEMA3D SEMA4A SEPTIN4 SERPINB1 SERPINB9 SERPING1 SERTM2 SETX SFMBT2 SGK1 SH3KBP1 SHFL SIAH2 SIDT1 SIGLEC16 SIRPB2 SIX1 SKIDA1 SLC12A3 SLC15A3 SLC16A4 SLC18B1 SLC1A3 SLC25A28 SLC28A1 SLC2A12 SLC2A5 SLC38A5 SLC44A1 SLC6A16 SLC6A9 SLC8A1 SLC8A2 SLFN11 SLFN12 SLFN12L SLFN5 SLITRK2 SLPI SMARCA5 SMCO2 SMG1 SMG7 SMIM14 SMTNL1 SNX2 SNX6 SNX7 SOCS1 SOCS2 SOX5 SP100 SP110 SP140L SPARCL1 SPATA13 SPATS2L SPINK1 SPMIP4 SPTBN5 SRGN SST SSTR2 STAP2 STARD4 STARD5 STAT1 STAT2 STAT4 STIMATE STING1 STOX1 STRA8 STX11 STX17 STYK1 SUOX SUSD3 SV2B SWT1 SYNE1 SYNJ1 SYNPO2 SYT15 TAC1 TACSTD2 TAGAP TAP1 TAP2 TAPBP TAPBPL TBX15 TCAF2 TCF21 TCF4 TCF7L2 TCN2 TDRD7 TENT5A TENT5C TESK2 TET2 TFAP2C TGIF2 TGM1 TGM2 THAP3 THBS1 THEMIS2 THSD1 THTPA TICAM1 TINF2 TIPE3 TLDC2 TLE4 TLK2 TLL2 TLR1 TLR2 TLR3 TLR4 TMEM106A TMEM123 TMEM140 TMEM171 TMEM229B TMEM252 TMEM268 TMEM62 TMEM92 TMPRSS3 TMTC1 TMX1 TNFSF10 TNFSF13 TNFSF13B TNFSF18 TOX TRADD TRAFD1 TRANK1 TREX1 TRHR TRIL TRIM14 TRIM21 TRIM22 TRIM25 TRIM26 TRIM31 TRIM38 TRIM5 TRIM56 TRIM69 TRPC3 TRPM3 TRPM4 TRPV2 TSKU TSPAN33 TTC38 TTC39B TTLL6 TXLNB TYMP UBA7 UBD UBE2L6 UBE2QL1 UBQLNL UGT3A2 UNC5C UNC93B1 UPP1 USP15 USP18 USP25 USP28 USP42 VAMP5 VNN2 VSIG10L VTCN1 VWA3B WARS1 WDFY1 WHRN WT1 XAF1 XRN1 YEATS2 ZBP1 ZBTB16 ZBTB33 ZBTB42 ZBTB43 ZC3HAV1 ZCCHC2 ZDHHC14 ZFHX4 ZFP36L2 ZFPM2 ZFYVE26 ZMYND15 ZNF107 ZNF114 ZNF224 ZNF273 ZNF296 ZNF311 ZNF467 ZNF536 ZNF618 ZNF620 ZNF711 ZNF804A ZNFX1
